Source: Rummagene, which extracts columns of genes from supplementary tables. Genes are given as human symbols even where the study used another organism, and not in the table's order.

Genes (5): C6, C3, C4A, C5, C7
Column: 41589_2022_1247_MOESM7_ESM.xlsx-Figure_5c-Unnamed_0

Paper: PMC10299909
